Paper: PMC12402755
Gene lists read by software from the paper's tables and supplementary files (Rummagene). Names were converted to human gene symbols, whatever the organism studied; row order is not kept.

Column: or-54-05-08977.nxml-Table_II-Gene_markers
Genes (28): HLA-DRA, ITGAM, MRC1, CEACAM8, TNF, NPR1, NOS2, CCL2, HLA-DPB1, KIR3DL2, CD14, HLA-DQB1, FUT4, KIR2DL4, KIR2DL3, KIR3DL3, CXCL10, CD68, CD1C, CD163, KIR2DS4, CCL5, KIR3DL1, CCR7, CD86, HLA-DPA1, FCGR3A, KIR2DL1

Column: or-54-05-08977.nxml-Table_III-Gene_markers
Genes (26): STAT5B, CD3E, MS4A1, SDC1, CD2, IL17A, TGFB1, STAT4, FOXP3, CD19, TBX21, STAT6, ICOS, GATA3, STAT1, BCL6, IL2RA, IL13, STAT5A, CD3D, CXCL13, IFNG, STAT3, FCER2, CCR8, IL21
